Source: Rummagene, which extracts columns of genes from supplementary tables. Genes are given as human symbols even where the study used another organism, and not in the table's order.

Genes (6): BDNF, GAPDH, GDNF, GFAP, MCAT, NGF
Column: 1471-2202-5-41.nxml--Gene
Caption: Total RNA was isolated from C**1**  Forward and reverse primers used for PCR amplificationGDNFBDNFNGFNestinGFAPβ-Tubulin IIIMT1MT2GAPDH

Paper: PMC529253
